Paper: PMC5322584
Gene lists read by software from the paper's tables and supplementary files (Rummagene). Names were converted to human gene symbols, whatever the organism studied; row order is not kept.

Column: jin-0008-0452.nxml--Mediator
Caption: by Luminex and RT-PCR, respectively. Initially a time course (6-96 h) was performed and **1**  Inflammatory mediators not or partially detected using Luminex, ELISA, or RT-PCR after 20 h of exposure of AMs to RSV MOI of 2IL-lαIL-lβIL-2IL-4IL-5IL-10IL12p40/p70IL-13IL-17IL-18IFN- λIFN-γCXCL1CCL2CXCL9GM-CSFVEGF
Genes (11): CCL2, CXCL1, CXCL9, IL10, IL13, IL17A, IL18, IL2, IL4, IL5, VEGFA
